Paper: PMC9279703
Gene lists read by software from the paper's tables and supplementary files (Rummagene). Names were converted to human gene symbols, whatever the organism studied; row order is not kept.

Column: Data_Sheet_2.xlsx-supplement_Table10-gene
Caption: Click here for additional data file
Genes (92): SFRP5 MXRA5 TGFBI PHLDA1 MTCL1 CEL SUSD4 DIRAS3 HEXB SOSTDC1 TNNI1 KCNK3 NTM LTBP2 STXBP6 DHRS9 IGFBP2 CPLX1 BCHE OXCT1 COG5 SLC7A11 ENOSF1 DGKI BEX2 GADD45G VIT RNF216 RASD1 NR4A2 RPL3L GSTT2 KLF10 CCND1 ATP13A3 DAPK2 TRDN PDE8B LBH NCOR2 GPR22 GHRH GPNMB P2RX5 RELN KCNN2 BLM EXT1 CPLX3 COL21A1 SPP1 GALNT16 LGR6 MYBPC1 HOGA1 MPP3 HLF TMEM178A SLC26A9 COMP MT1X KIFAP3 CPNE5 G0S2 MCOLN3 ART3 GRB14 C1orf105 HTR2B RALYL ANGPTL2 SELENBP1 ATP1B4 HSPA2 CRLF1 NES TNNT1 SLN OTOGL ASTN2 SLC16A14 COLQ ANKRD23 LOXL1 PPP1R1A LRRC49 SLC27A6 CHGB CNTN3 NPPB AKAP3 LRRN3

Column: Data_Sheet_2.xlsx-supplement_Table11-mRNA
Caption: Click here for additional data file
Genes (83): BLM STXBP6 BCHE RASD1 COMP LGR6 GPR22 KCNK3 DHRS9 LTBP2 SELENBP1 HEXB TRDN AKAP3 OTOGL CPNE5 CRLF1 VIT COL21A1 CNTN3 TMEM178A GPNMB SUSD4 NTM GRB14 CHGB ART3 CCND1 EXT1 TGFBI ENOSF1 OXCT1 SFRP5 COG5 RALYL HTR2B ANKRD23 SLC27A6 MPP3 LRRC49 GALNT16 ATP1B4 SOSTDC1 BEX2 PPP1R1A NES DGKI P2RX5 MXRA5 HSPA2 SLC16A14 LRRN3 GADD45G SLC26A9 MYBPC1 IGFBP2 TNNT1 GHRH KIFAP3 NR4A2 TNNI1 RNF216 KCNN2 RELN COLQ CPLX3 LBH SLC7A11 MTCL1 NPPB RPL3L ASTN2 ANGPTL2 HLF ATP13A3 PDE8B PHLDA1 SPP1 DAPK2 MCOLN3 LOXL1 KLF10 HOGA1
